Paper: PMC13147502 (part 2 of 2)
Gene lists read by software from the paper's tables and supplementary files (Rummagene). Names were converted to human gene symbols, whatever the organism studied; row order is not kept.

Column: NIHMS2161409-supplement-2.xlsx-RNA-Seq_Fibros-Unnamed_38
Genes (303): FPGS, LAMTOR1, MCM5, NME2, COX8A, SCNM1, ATP5MC1, PPP1R15A, TRIM22, NFYA, PSMD4, HARS1, EDA2R, TFDP2, NOS3, CNOT4, RAP1GAP2, PMPCA, TSLP, NT5C, ALYREF, ANKRD12, RBX1, EFS, FAM3A, UROS, HOXA11, KAT5, COL7A1, BDNF, DKK3, TMSB10, DZIP3, ATP5MF, FMNL2, ME2, ARHGEF6, NDUFB8, TUBGCP4, CARD8, LEMD3, NUDT18, PHF3, NANS, RBBP5, TFPT, SRSF2, ZNF414, ECHS1, GNG5, GLYCTK, AURKAIP1, COX6B1, TRIM2, YPEL2, CAVIN3, MRPL19, PARK7, HMGN2, NOP10, ID1, NDUFA7, RNF20, FIS1, ARHGDIA, CASS4, NCBP2AS2, PRKG1, ARSL, CLIC1, RPS27L, PRDX4, RHOT2, BOLA3, DDX54, GPR180, HDAC4, EPB41, TCF25, FCHSD1, EVC, CCDC14, PTTG1, PNPLA2, PMF1, ST7L, SELENOH, AP5Z1, PLCB1, GUK1, PHF10, TSFM, MICOS13, ELP5, FARSA, CCDC71L, PLAUR, ZNF664, EFEMP2, EWSR1, SERPINB1, BST1, PPP4C, C12orf75, KCTD10, MRPL12, NDUFS6, LEPR, UBXN2B, RHOA, HMBOX1, SLC2A10, DDX39A, CHRM2, RPS19BP1, ELOB, NDUFB2, KIF27, MRPS21, ABT1, ARPC4, ZNF667, UBL5, PLK1, ZKSCAN1, PTN, CYC1, TBCK, SNRPC, CEP126, GMPR, NBPF11, TMEM80, POMP, RNF213, IGF2R, PATJ, MYO10, ZNF354B, GFUS, HOMER2, RUVBL2, SSBP1, SLIRP, SAP30L, SLC16A11, MANF, ARPC3, FAM50A, IFT25, SNRPA1, RHOC, ANAPC15, TOGARAM1, TUBA1C, SNRPG, ARHGAP26, LSR, GNPTAB, PPIB, MRPL28, PRR29, GTF2B, OR2G6, RALGPS1, SAE1, DPCD, ZSCAN23, B4GALT5, ANXA5, SNRPB, UQCR11, ATP5IF1, RRP36, CHMP2A, DMTF1, MLF2, POLR2E, TNS4, TUBB4B, COX5B, KDM6A, BUD31, CAPNS1, SH3GL1, MKLN1, ATP5MK, COPE, PYCR3, CCM2, BPTF, PMM2, HINT2, ALDOC, PSMB1, ATOH8, MRPL27, RNF7, NAPA, ORMDL2, CRAMP1, DHDDS, MTMR1, FAM149B1, BCL2, SEC13, TMED9, PSMB3, KAT6A, DECR2, TOMM40, YJEFN3, ZBTB10, SACK1D, GOLGA8N, HINT1, ATP5MC3, CADPS2, DMGDH, CCND3, TACC3, PSMA6, MCRS1, ZFX, RO60, TOMM34, RBM42, TWF2, NSMAF, H2AC6, FKBP11, RAB4B, CEP295, MRPL13, ZNHIT1, SPAG7, RABEP2, CLASP2, RBM6, ENPP4, P4HB, BBOX1, MTLN, SLC35C1, TTLL7, MPDU1, POP7, IPO5, HLTF, ELP1, TSHZ2, GCNA, UST, TIMM23, PSMA7, BRD1, GPATCH2L, PKM, AMT, ATAD3A, HLA-DOB, COX6A1, TBC1D22A, TIGD5, RNF212, CLEC2B, ABCA9, RNF25, DCAF17, SERF2, MTA2, BANF1, NDUFS4, TBC1D4, GSTM3, GAPDH, CWC15, PENK, PPP1CA, MAP1B, COX16, PHLDA2, RPL26L1, ZNF862, TMEM258, LRCH2, COMMD9, FAHD1, DDX41, CALR, ALDH6A1, KBTBD6, GEMIN7, TPM3, TMEM38B, SAP18, CSNK2B, FAM162A, ZDHHC12, PRDX1, CIB1, KBTBD11, LSM7

Column: NIHMS2161409-supplement-2.xlsx-RNA-Seq_Fibros-Unnamed_39
Genes (1943): ATP1B1, RBBP7, TMEM167A, THOC6, PERP, VLDLR, SPECC1L, UBAP1, RPL37, MAPK11, PHF20, TAB3, WNT5A, ARHGEF17, UAP1L1, NINJ2, KIF3C, KLC1, PKNOX2, IL13RA2, SCD, ASB2, GON7, TIPE1, PMPCB, SUCO, CASP1, C1orf226, RAB3IL1, RPL41, MBD4, MRPS9, TMEM87A, HSPB6, ANTXR1, L3HYPDH, AGFG2, ADGRL1, NINJ1, SERHL2, ZNF674, AGPS, TSC22D2, RPL38, PPP2CB, AZI2, LETMD1, URB1, COL6A2, RAB40B, DMWD, MAPK8, TMEM50B, RAPH1, CAMSAP1, CBL, TGFBR3, IL1R1, IBTK, SFT2D2, TLCD2, OTUD7B, PHB2, PLIN2, NGRN, PPP1R14C, NACC2, ARHGAP17, EIF3K, PAIP2B, RPL23, DERL1, RIMS4, QNG1, CHID1, CELF1, MANSC1, RPL34, PKN3, MRPS15, KIAA0930, CD55, MYC, CDR2L, N4BP1, RAB26, NEU1, PIGT, BLVRB, PIK3R1, KCNT2, IFFO2, FBXL18, UBL4B, KCNG1, SLFN12, SLC19A2, GYPE, MINDY2, DUSP26, ZDHHC21, RPL30, MEX3B, PLXNC1, PSME2, PNO1, RBMS3, TMEM25, FBXO30, SOWAHC, ARPP19, GALNT14, MRPS6, CORO1B, RAB2B, EMILIN1, NRM, CYTL1, SHOC2, TNS1, IL2RB, AMACR, ACOX3, BDKRB2, KDM5B, SPSB2, TRAM1, VPS16, GLDN, SLC35F5, IFIH1, NUDT16, CSNK1G1, TBC1D8B, CARS2, PCED1A, EFHB, GALNT1, RPL32, TSC22D3, C2CD2L, GUSB, IFIT5, GOLGA8B, PTPN2, COL10A1, CBR3, MCUB, DYNC1H1, CAMSAP2, EIF2AK3, USO1, ZDHHC15, APBB2, DIP2B, ICAM5, ANKRD36B, VCAN, RPS28, IKZF4, PPP5C, KCNQ5, NIPA1, LTA4H, MPP1, LIME1, YAP1, SLC1A3, AKR1C3, TM7SF3, TNRC18, SPIRE1, FBXO34, RND2, PURA, EDEM3, SKIL, HSPG2, NAB2, FOXK1, ELOA, CALHM2, PODXL2, ACTR3, KIAA1549, ZFP41, GPR107, PPP3R1, PDCD4, TRAF5, TM4SF20, BLZF1, VAV2, GOLGA4, AMY2B, FCRLB, SLC6A6, DPM3, HMGN3, PPP2R5D, H1-0, RRAD, GPX8, GNE, MROH6, COL14A1, TAPT1, SUMF2, PCDHA7, GSDMD, KIAA1755, MSMO1, GOSR2, PPP1R12A, DAB2, POM121C, FCF1, GOLGA2, NIPSNAP1, EIF3G, DVL2, JPH2, PRKAA2, SBF1, CLIC3, DENND5A, PTHLH, BACH2, ZNF770, RAB23, ARHGEF2, ATP6V1A, MICALL1, SLC35E4, U2AF1, PCNX1, MRPS27, RPL7A, ETFB, RPL19, FBXW7, RGS3, IL17RB, APOL2, TAB2, MAST3, GNAQ, ANGPTL1, XBP1, UFM1, VEGFA, GADD45A, TKFC, NTAN1, MAPK8IP3, ZBTB21, MAP2K2, DTWD1, LZTS3, BCL3, LGR5, RHBDD1, GALT, BPNT2, KCTD15, RAD1, PHF2, CEP131, TCEA1, EPAS1, TSPAN13, COL5A2, LRRC45, NEMP2, ZNF281, ODAD2, GIMAP2, FAM177A1, GPR78, E2F5, DCK, NUDCD1, SALL2, ANKRD52, ANXA4, SRI, OGG1, KTI12, ACAT2, ACAT1, ESYT2, ISLR, DDIT4L, ERBIN, TMEM237, SREBF1, ANKRD50, CYP19A1, P2RX7, TRIP6, TTC38, CASKIN2, DUSP8, FAM167B, RASL11A, CHP2, ATF7IP2, RP2, SLC26A6, MPPED2, SYF2, MGAT5B, LAP3, C1RL, TMEM53, C6orf132, ADH1B, PLCD1, NLGN2, BCL7C, PAWR, HELZ, TMEM131L, ACTC1, RPL35A, CITED2, TRAPPC10, MTHFD2, NEDD4L, SETD5, LONP1, MAMSTR, SPG7, BHLHE41, CENPH, TMEM37, PCDHGA1, LEPROT, MAP3K10, PPP1R13L, MRS2, UBE2H, CGNL1, DGUOK, SLC38A2, CCDC148, NHEJ1, HCN2, HRH1, PLEKHG4B, GRP, PFDN4, LSS, KCTD4, GLI2, GNL1, MPPE1, NACAD, BDKRB1, OGA, ZNF12, TSKS, PCDHB5, FZD2, TMTC3, LRRN2, ASNS, EML6, PTPN1, AKAP8L, DUSP5, SHROOM3, RTL6, MLLT3, FOXQ1, CHI3L1, PREX2, PDIA5, CHP1, SAMD8, N4BP2L1, STK26, AKR7L, TENM3, ORAI3, POLR1G, IMPDH2, CDK4, GSTM4, DNAJC15, RPL7, IFI6, CLN5, CFI, PCDHGC3, DDX21, MORN4, RTN4RL2, KLF12, CIT, RPL8, DHRS13, ACO1, MAPK8IP1, CLIP4, KCNAB1, NR2E3, SEC23B, KCND1, ATF7, TBCCD1, KIAA0408, SS18L2, P3H4, RPS15, CISH, PTPRM, PDZD8, DESI2, PROS1, EPSTI1, CSF2RB, RNF114, FICD, RALGAPB, DCAF7, ELL2, MAFK, VAPB, OR1J2, ABCA8, OSR1, FGF1, EFR3A, FXYD5, EGFLAM, RPL3, PCGF5, FAU, APAF1, TRIM7, IFRD1, EIF3H, POLR3D, FBXO9, VWA8, TET1, CBLB, MICAL1, RPL26, LOXL3, EOGT, FLT3LG, GJD3, DPH3, TTC17, LRP12, TCEAL8, PELI1, GSDMC, TMCC1, DSEL, FAM13C, FANCA, EHMT2, GPR68, PTGER2, UBA7, DIXDC1, MPLKIP, SOCS3, RASSF9, APOLD1, PRICKLE1, YIPF6, SMG5, TRIM61, PCGF3, ATAD2, MATN3, HSD17B7, EGLN1, FIGNL2, TBCC, CIZ1, DCUN1D1, TMEM181, LPAR1, TNFAIP2, SELENOI, APOBEC3C, ZDHHC5, RUNX2, PROCA1, SKI, CDKL5, GSK3B, HNRNPF, FAM168A, SMARCD2, RNF145, ACSS2, RAB3D, COQ8B, KCTD20, B3GALNT1, PLD3, NAB1, ALDH1B1, MTMR2, OGFR, SORBS1, RPSA, IRS2, ARNT2, BDH2, MYD88, SNAI1, AMDHD2, KBTBD2, RIDA, DUS3L, UBXN11, MIPEP, GNA12, RASGRF2, CHKB, HDGFL2, SPATA6, AK5, ATG13, CCDC78, ZXDC, PDGFRA, C18orf32, LYRM9, SCHIP1, HSD17B12, CLEC3B, NCKAP5L, TERF2IP, NOB1, PLK3, EGR2, HOMER1, GET1, RAB5A, CD163, PRCP, ZDHHC14, SGCE, CHEK2, DGCR6L, SERINC2, C1R, CYB5A, LATS2, UBL3, DYNC1LI2, TMEM63A, RRM2B, CLIP3, CALM3, RPS18, MAOA, CAPN5, ERCC6, ADAM11, SUGCT, RFTN1, GPSM2, CSNK1G3, DNAH17, DPP4, PROSER2, ANKRD65, HAUS6, MMAB, NT5C2, PASK, ARL8A, ARPC5, FPR1, WDR19, SLC44A2, TNFSF9, ITGBL1, SYDE2, CA12, AQP3, BEST3, SH3RF1, CLDN7, RPS27A, SLC71A1, CHST11, ZNF385D, LIPA, TES, C5orf46, CDK14, PLEKHG1, SCN1B, SEC24A, KIF2A, TEAD1, BATF2, PLD2, XIAP, ZFYVE21, CNP, TJP2, KCNS1, AKAP10, SMKR1, STX4, B4GALT4, MAP3K7CL, ABCC1, IGF2, SLC43A1, FIG4, COG4, KREMEN1, CNRIP1, RCAN2, WDR47, RIN3, ANXA3, FRMD8, IDI1, HADH, TNS3, PHYH, GOLGA6L10, RPL29, FERMT2, GPR162, CCR10, BTBD7, SLC2A4RG, TBX15, SIAH2, CEP128, KRT80, MXI1, SPATA20, RPL14, ZNF536, CPT1A, HVCN1, BEAN1, RPL24, VPS13D, CRYZ, FOXD1, WDR41, STARD4, MAPK6, SLC30A1, CETN2, PRKD2, PPT1, GOLGA3, DENND6B, ACP7, DDX28, HCFC1R1, CSKMT, TTYH3, BIN3, EGR1, GRIA3, PBDC1, TFRC, ABRAXAS1, PTPRU, GEM, STARD5, TMEM158, QPCT, SQLE, AKTIP, ACADM, SMIM1, LRP11, TVP23B, AR, E2F4, AGAP1, ARRB2, BMPR1A, GAB2, MEPCE, PPP4R2, RPL31, ARID5A, PRX, THSD1, TEAD3, GTF2IRD2, MAMDC2, C4B, FJX1, SERINC1, ARHGEF37, KIF13A, LTBP2, MICALL2, POMT2, JDP2, ZNF385A, RNF14, SULT4A1, FKBP8, MAGI1, ABHD2, SUSD6, ARHGAP8, SLC30A5, ATOSB, CORIN, C4A, PHKA1, CNTNAP1, UAP1, DPH5, RIPOR2, BCAS1, TNPO1, TOM1L2, MLKL, KRT18, RBM18, RNF216, TPPP3, BEST1, ZBTB20, UBQLN1, ST7, FRRS1, ZFAND3, POR, RAB11FIP5, TTC13, SHB, NSUN7, NAGPA, MOB1B, GZF1, XRCC3, SLC25A45, IRF3, PSME1, ZNF773, NPTX2, SDCBP2, NAGA, PRKCA, P3H2, GDPD1, RIC1, TYSND1, TMEM177, HAUS4, PPP3CA, PRDX2, UHRF1, CEP170, LEPROTL1, ANKLE2, MET, RNF144B, QSOX1, GRPEL2, ZNF467, ALG11, OR1Q1, UBASH3B, CHKA, SRPX, FNDC3B, ST6GALNAC4, AVEN, RYBP, IL36R, CYP27A1, RAB38, RASSF2, SLCO2A1, SETD7, FYRD1, FXR1, FAT4, MFAP4, TSEN15, TULP4, PEPD, MZT1, CUBN, STOML1, BTBD3, PSAT1, HIPK1, RNF11, BAALC, PLEKHA3, MAPK12, TTC39B, POU2F2, MAP7D3, PEAK1, ARHGEF39, ANKRD37, GPX4, MACO1, STRIP2, UQCRH, SELENOT, RPL17, SLC25A51, ZNF827, OSBPL9, PABPN1, AFF2, ATP6V1B2, KLHL42, AMOTL1, MUC20, FAH, WARS2, CLINT1, PPP2R5B, TP53INP2, SOCS5, GNPTG, CACNB3, SEMA6B, C2orf68, AP4E1, NFATC4, TRIL, COQ10A, MDH1, NAMPT, ZBTB40, TRMT1, ZNF595, PPP1R7, DIAPH3, RPL37A, DPH1, SNX8, LSP1, RPL6, TEX29, LARP1, F7, DIPK1A, SLC4A2, RCN2, UBE3D, SIRPA, CIITA, POM121, LRRFIP1, FANCG, VMO1, CD276, SSH3, SESN2, RPL13A, YBEY, RPS12, NDUFV1, C1QTNF12, FAM43A, OS9, MAP4K3, ADAMTS9, TMT1A, SMG6, NSD1, YWHAG, EEPD1, PLAU, TOP1MT, SERTAD2, LPIN2, FMC1-LUC7L2, KISS1, ATXN1L, ABCA5, CDC50A, SERAC1, PHACTR4, AKR7A3, SEMA4F, OXTR, SLC46A3, APOOL, ATXN2, SNX25, GNB4, PGA3, AKR1C1, EDNRA, RFK, NFE2L2, PTPN18, MYLIP, MAU2, KLHL28, IGFBP3, OCRL, RPS20, SECTM1, SNX18, SMPD1, GOPC, BROX, RBMS2, ADH1A, MTSS1, SPPL2A, GLIPR1, WASHC2A, CALU, METRN, PSMB8, LGI2, GAP43, PBRM1, DALRD3, RAB20, TLCD1, PPAN-P2RY11, STX10, REST, TRMT13, NXPH4, TNNC2, COL24A1, OXR1, SEL1L, NPTX1, FOXF2, TNFRSF14, ISCA1, STAMBPL1, EVI5, PYROXD1, ZNF391, TMEM44, OAF, YEATS2, INKA1, CSGALNACT2, LRRC25, KLC2, ARHGAP6, MEAK7, FAM241A, NDST1, MYCBP2, RPS10, BCL11A, ABHD17C, HDIP1, LMTK2, TIPE3, GNG10, COMMD6, ABL1, GPER1, DCAF12, ICMT, SGCB, LCA5, CDCA7, PCDHGA2, PDLIM5, ANKRD44, PAK1, FITM2, BID, GLUL, LCTL, TEN1, RPL18, FAR2, ARHGAP35, HCFC1, GCLM, BTBD19, RPL28, PLEKHA1, LAMTOR4, PTPRF, PAPPA, EIF2B4, DTNA, ARHGAP21, AKIRIN1, CLDN23, DHX58, ADGRL4, PLCXD1, MOCS1, ACVR2A, PKD1, TLNRD1, RTP4, ANKRD16, LIMA1, PPA1, FOXRED2, GAMT, IGBP1, UTP18, MAPKAPK3, BTBD2, SPRY1, ARHGAP31, C1orf54, SNX6, PLEKHA8, THOC3, KCNB1, TAF12, LPP, HLA-E, KCNQ3, KDM4B, KLF5, DPAGT1, INTS10, IL1RN, P3H3, SNTB1, STAT6, SUDS3, EPHA4, GSAP, ZNF699, ADISSP, PTPRQ, TXNDC12, RARG, BAG2, BCAT1, PPA2, ST8SIA2, SNX21, DPY19L3, MRPL10, GGCX, PPFIA1, SLC4A11, CLNS1A, TOP6BL, CTSH, TTC8, FKBP1A, FGF2, PRRG3, LUZP1, TRIM55, VKORC1L1, MPRIP, GPC4, ARHGAP9, ACOT2, NFIA, TWIST1, RAB27A, PDIA6, DNAAF9, QPRT, QTMAN, MYH10, ITPR2, COL5A1, ZMYM2, RNF6, FAM114A1, CFDP1, FBXL20, PRKACB, BBLN, ASL, NPM1, ERO1B, LMO2, LRRC20, ISYNA1, STEAP3, JAG1, C17orf107, ARHGAP22, RNASEH2A, PICALM, FLOT2, FERMT1, B2M, SLC49A4, MAP2K1, ARMCX1, APOL4, WDR13, RAB3GAP1, HROB, KDM3A, EIF5A2, COMMD4, CES4A, MAP7D2, VXN, MRPS18B, MRPL45, SIPA1, NFATC3, STARD10, PDGFB, NAP1L1, NPW, TEAD2, SLC38A6, CYP11A1, FLNC, SPEN, TEX2, TLN1, NES, HPCAL1, NRXN3, MDK, ANKRD40, ZBTB7B, SSR3, TRIO, ATRAID, SH3RF3, SLC29A1, ZFYVE19, ANPEP, TUBE1, PLCB4, FAT1, PRICKLE2, SNX9, VDR, IGF1R, ZMAT3, CYP1B1, BHMT2, TENT5B, TNFRSF19, ELN, HIGD2A, LRRC15, NECTIN3, HTRA3, FBL, LAGE3, B3GNT8, ALG13, CYTH3, HOXC6, SNRPF, CDH2, PRKCH, UBA52, SLC8B1, SYVN1, TSPAN18, OXA1L, TMEM256, ARL6IP5, GIPC3, CARD10, ARHGAP32, CMTM4, SEC16A, CYB5R4, SF3A2, C8orf58, PABPC1, HDAC1, FHL1, PKD1L2, CAMK2N1, CCDC82, MVK, ALAD, TARS3, PQBP1, FLT1, NYNRIN, RC3H2, NHSL1, RCC2, CDYL, RPL35, BRK1, TENT5A, PIGO, ZBTB5, NRROS, MVD, CBFA2T2, DAAM1, TMEM130, CPEB4, ID3, APEX1, STOM, NKIRAS2, CCDC85B, ITIH5, RTTN, HPS5, FDXR, EDARADD, CFAP251, FBXW10B, FSD1, BZW2, SPG21, HOXA13, BAG3, WTAP, SNAPC3, NUAK2, FBXO2, HOXB2, LRPAP1, ATXN1, MAMDC4, PRKCSH, VPS37A, C10orf90, SLC37A1, CERS1, SLC7A14, PCLAF, COQ8A, OLA1, MGRN1, DTNBP1, COQ6, ABLIM3, BAIAP2L1, INSR, ARL2, SNPH, PADI2, ENC1, PIP4K2A, PEX26, XAF1, C3orf70, RRP7A, RPS3, RAP1B, OSBPL7, RHBDF2, CDC42EP1, MID2, RPS8, ARK2N, MPDZ, HADHA, DDX59, PPM1H, NFE2, CPE, SAMTOR, TRIM21, RALB, FAM174A, RNPEP, MEX3C, GAPVD1, FBXL2, OSBP2, SLC25A4, RNF157, NRIP3, DPY19L1, SLC39A6, RPL10A, FDPS, HDAC6, RIOK3, TAF13, MN1, FAM219A, RPL12, PCSK9, ADM, CAMLG, NOTCH2, SHFL, CAPN7, SLC25A35, OTX1, UBE2E3, ATP2B4, RASL10B, SACK1G, AHRR, JUN, STYK1, KIDINS220, ABR, ATG2A, RPS27, GCHFR, RPUSD4, SERPING1, NOPCHAP1, STX11, TBX6, LAMB2, CNIH3, FZD8, ADAMTS6, SMIM29, ENOSF1, NUP58, RARS2, SLC15A4, RPL15, SBDS, MAP7, TSPYL4, OPTN, NCF2, HSPA13, MRAS, SAP30, AKAP13, THEMIS2, POPDC1, UBAC2, DNAL1, PLEKHM3, TMEM268, TBC1D2B, DYRK2, RBMX2, SLC9A9, EGR3, SREBF2, MED14, SEC24D, DENND1B, IDH2, RPS3A, HTR2A, REV3L, CHDH, CTNND1, GTPBP6, WWC2, CYGB, SLC1A5, SPCS3, IFI35, AADACL4, TYMS, SNRPE, ZFYVE16, NUDT3, TDRD9, YTHDC1, TBC1D2, FNDC10, MMP2, CTTNBP2NL, ST13, BNC2, ALDH3B1, TMEM39A, ADCY6, VWA5A, IDE, TMEM97, NPHP4, LANCL2, INMT, LAPTM4B, GDNF, PRELID3B, PCDHGA9, PTPN13, ST6GALNAC6, SEC23A, SELENOP, PTGR1, PCDHGB5, MYL3, HMGB2, NHERF1, ITPR3, RPL23A, SHISA5, SRGAP2C, CLU, TNNT1, TMEM91, GOLT1B, PHKB, STARD13, MARCHF6, NAA60, CNKSR3, LMBRD2, SIRT3, MINAR1, VEPH1, NUS1, ADAT2, NAAA, PRKCI, TBC1D10A, MAST2, PDCD5, TGFA, GRK5, EEF2K, ANKRD9, CHST13, LYPD6B, SLC1A4, PLK5, FASN, PNKD, RTN3, TMX2, ARL5A, TMEM267, AHCY, ZFHX2, HDAC10, ADAMTS15, SFMBT2, IL10RB, S1PR2, GALNT16, ANKIB1, DHRS7B, PSKH1, CLGN, PNPLA3, TOM1L1, BCAR1, LAT, GPATCH11, KLHL36, RENBP, SSH1, ARID1B, C8orf34, PTPRE, KIAA1549L, ENTPD4, CYCS, WASL, MTMR9, STAR, RPS14, GALNT10, JAG2, WDR44, BMPR1B, FLVCR2, RNF122, GJA3, GLYATL2, PRRT1, SLC25A22, FOXO3, CRY2, RPL27, HIPK2, SLC9A7, SEC63, CEBPA, GFPT1, DNASE2, PRXL2B, ARSJ, THAP8, KANK1, STX6, LDHB, ZCCHC8, NTSR1, RASA1, SLC25A37, UQCRB, OSBPL1A, TNFSF12, KLF11, HSPA9, SNX4, TXN2, FNIP2, HAGH, IFI44L, HIF3A, SLC43A3, FBXO42, FIGN, NEDD4, FLRT1, DACT1, RPRD1A, BSCL2, DCBLD1, FHIP2A, B4GALT3, PCDHB2, NGF, APBA2, RPL36AL, PIGA, PRUNE1, IL15RA, ABCB4, POSTN, PSD, NSA2, SPIRE2, TVP23C-CDRT4, EXOSC6, CARM1, KIF26A, MINDY4, ABCA7, SOX15, PBX1, LMO7, PLEKHG3, SERPINB6, HIVEP2, RAB11FIP2, PPIL1, MLXIP, NFASC, HMCN1, GNB5, PDE8A, AREL1, PLPP6, MXD1, DPYSL3, DIP2C, TBX3, CDK13, BANK1, SOX4, NCK2, EML4, OPRL1, NME3, LPCAT3, ALDH9A1, RPL21, EEF1B2, RPS5, DLK2, PHLDB3, PIP5K1A, ADAM15, CLCC1, CMYA5, ATP6V1G2, CLIC4, SLC27A3, ULK1, NEK8, FRMD5, FIBP, KIAA1191, RAB43, RARA, ZBED4, SLC9A1, ORAI1, EFHD2, PDIA4, KMT5A, NOCT, FABP3, AIP, RNF103, CNOT6, ZNF277, B3GALT2, PTPN12, MSRB3, SGPP1, SLC15A3, RASL12, CBX1, EVI2A, CYLD, SDHA, ABCC3, DNAJC3, ZHX1, STOML2, FBXW11, SLC20A2, BTG3, RPS15A, SYT7, TRIM32, CDC123, STX1B, SLC30A7, ZMYND15, ITGA4, EXOC8, HNMT, LRRC71, AFTPH, MOCOS, SNX24, CDS2, CLDND1, FOXN3, SLC35A3, TCN2, TMBIM6, TOMM22, GNPDA1, AGRN, ATP5F1A, ABCA2, ETS1, LIMS3, FNDC4, RPS17, RPS6KA2, RMI2, RACK1, MIA2, SLC22A23, ZC3H7A, CHCHD10, SLC24A3, DYNLT5, PARP10, CEBPG, AGPAT5, MYO6, MAP3K2, LARS1, KIF21A, WNK1, FRYL, ADTRP, N4BP3, ZNF446, RSPO1, NUDT4, RAMP2, HSPB2, SMIM13, TNFAIP3, SCIN, CPNE5, RPS6KA4, SERPINB8, CDC42SE1, TPRN, CREBBP, COL3A1, UTP14C, ARL14EP, EMCN, GHDC, OR2A7, PYM1, MAP3K6, PTBP3, CDNF, CRLF3, JMJD1C, RILP, PLS3, STIM1, SP110, LHX9, NADSYN1, TMEM200B, ATP5MC2, SLC35E1, SIDT2, SLC22A15, CD7, CAPN1, KLHL2, RPS10-NUDT3, BEGAIN, MBOAT1, SETBP1, YIPF4, NEFH, POLR1D, FAM13B, SLC14A2, VAT1, EPB41L1, TGIF1, CHM, ZHX3, CXCL12, ERP29, ADO, PARP8, STT3B, IGSF9B, VASN, IL11RA, TCP11L1, MTMR3, LRP6, RPL36A, DNPEP, AKT3, NSDHL, PEX13, NOVA1, SMCO4, USP12, SLC6A9, RPL36, SIX1, KLHL18, ANO6, CCND1, XPR1, TMEM184B, MRPL1, FLNB, HNRNPA1, AMMECR1L, HYOU1, CACNA1C, MYH2, ITGA11, CDIN1, TOP1, TTBK2, B9D1, HS1BP3, PALM2AKAP2, CCDC50, KCNH1, TNFAIP8, TCF7, CREB5, TMED7, PRRX1, BMAL1, MST1, FGFR3, SCAF11, MYG1, RMI1, IMP3, SASS6, NOP53, DENND2A, COL18A1, ZBTB47, FAM222B, CRIM1, PBX2, RAET1G, TEK, GPR27, REEP3, SHROOM2, TTYH2, ADORA1, TMEM192, CTSF, PKP3, BTBD10, CARD16, UBR4, UNKL, COL6A1, FBN1, TXNRD1, RASAL2, KRT81, CRKL, FAM168B, STAC, RNF41, PSMC5, PHACTR2, ALCAM, GM2A, ADM2, MLPH, SINHCAF, TBC1D8, THG1L, ENTPD7, HSBP1, RPL5, PAM, PEX39, RPS25, RAB21, TAMALIN, SERGEF, CNBP, ROR1, NIPA2, UBXN1, REXO5, PID1, PER2, OR1J4, STK39, NPM3, ARHGAP5, MED20, RPL13, NRP1, VMP1, HTR2B, BICD2, ITGA1, ZFP3, NACA, FN3K, C14orf93, HGF, SLC39A14, RPS24, TRIOBP, COG3, DRC11, C1orf21, CA11, CSTF2T, CLASP1, RPL11, GRAMD2B, ARID1A, HEXB, BTF3L4, COMMD2, MAPRE1, EDEM1, CMTM7, ITGB4, MT-ND4, ZNF423, MBOAT2, LHFPL2, YPEL4, MYPN, FAM20B, RPL4, DNALI1, MAPK3, EFNB3, VSTM4, NDC1, ZC3H7B, TRERF1, G3BP2, SIGIRR, SAT2, PRTFDC1, PTGER4, SETD3, CAPN6, CRY1, EIF3E, CD34, ANKRD6, NTNG1, PPM1A, ITGB7, LIN7A, SH3PXD2A, LIF, CRYBG1, ALS2, ZNF117, KY, NR4A1, ZBTB2, DHRS4, SHLD2, CDHR3, PTEN, HERC1, NEIL2, CCDC102A, IRF1, EFNB1, EIF4EBP3, TAPBP, MAP3K11, RB1, PLCD4, KCNIP3, FDFT1, DNM3, HAUS1, CYBRD1, BTF3, WDR46, RAB6A, EAF1, SLC16A1, NFATC2, PRRT2, RPS6, TGFBR2, DUSP10, RNASET2, EIF3D, SMARCD3, CDK5RAP3, DEK, BBX, SLAIN2, PTP4A1, OSGIN2
